Source: Rummagene, which extracts columns of genes from supplementary tables. Genes are given as human symbols even where the study used another organism, and not in the table's order.

Genes (8): BCL2 CYP19A1 GAPDH JAK2 MMP2 MMP9 PTGS2 STAT3
Column: ijms-26-08906.nxml-Table_2-Genes

Paper: PMC12469672
